Paper: PMC7991583
Gene lists read by software from the paper's tables and supplementary files (Rummagene). Names were converted to human gene symbols, whatever the organism studied; row order is not kept.

Column: fmolb-08-657161.nxml--Description
Caption: was positively correlated with all test biomarker genes of dendritic cells and B cells (**Table 2**)  Correlation analysis between the expression of CDCAs and immune cell biomarker genes in LIHC patients via TIMER 2.0 analysisRhoB CellCD79AM1 MacrophageIRF5PTGS2M2 MacrophageVSIG4MS4A4ADendritic cellHLA-DQB1HLA-DRAHLA-DPA1CD1CNRP1ITGAX
Genes (12): CD1C CD79A HLA-DPA1 HLA-DQB1 HLA-DRA IRF5 ITGAX MS4A4A NRP1 PTGS2 RHOD VSIG4
